Paper: PMC8129787
Gene lists read by software from the paper's tables and supplementary files (Rummagene). Names were converted to human gene symbols, whatever the organism studied; row order is not kept.

Column: mmc6.xlsx-Sheet_1-Unnamed_26; mmc6.xlsx-Sheet_1-Unnamed_27
Caption: See also Figures S2 and S3 and **Table S6**  Table S6. Complete list of QTLs associated with lead SNPs compiled from eQTL Catalogue, related to Figure 3
Genes (331): AARS2 ADAMTS4 ALS2CL ANKRD24 ANO9 AP2A2 APBA3 APOA2 ARHGAP28 ARHGAP30 ARID3B ARRDC5 ATCAY ATF6 B4GALNT4 B4GALT3 BET1L BIN3 BMP1 BRSK2 C8orf58 C9orf72 CAAP1 CAPN11 CAV3 CCAR2 CCDC33 CCDC74B CCR1 CCR2 CCR3 CCR5 CCR9 CCRL2 CD151 CD244 CD276 CD48 CD84 CDC5L CDCP1 CDH13 CDHR5 CEND1 CFAP126 CFC1 CFC1B CHAF1A CHID1 CIMAP1A CLEC3B CLK3 CMIP COPA COX5A CPLX3 CRACR2B CREB3L3 CRIPTO CSK CTSC CTSD CXCR6 CYP11A1 CYP1A1 CYP1A2 DAPK3 DCAF8 DEAF1 DEDD DMTN DOK2 DPP9 DRC5 DRD4 DUSP12 DUSP8 EBI3 EDC3 EEF2 EGR3 EPS8L2 EQTN EXOSC7 F11R FAM219B FAM240A FCER1G FCGR2A FCGR2B FCGR3A FCGR3B FCRLA FCRLB FEM1A FGF17 FHIP2B FSD1 FYCO1 FZD4 GATD1 GBP1 GBP2 GBP3 GBP4 GBP5 GBP6 GBP7 GFRA2 GOLGA6A GTF2B GTPBP2 HCN4 HDGFL2 HEY1 HR HRAS HSD11B1L HSD17B2 HSP90AB1 HSPA6 IFITM1 IFITM10 IFITM2 IFITM3 IFITM5 IFNK IFT74 IL7 IMP4 INSYN1 IRF7 ISLR ISLR2 ITLN1 ITLN2 KDM4B KLHDC9 KRTAP5-1 KRTAP5-2 KRTAP5-3 KRTAP5-4 KRTAP5-5 KRTAP5-6 KYAT3 L3MBTL4 LAMA1 LARS2 LGI3 LIMD1 LMAN1L LMCD1 LMNTD2 LOXL1 LRG1 LRRC19 LRRC2 LRRC30 LRRC56 LRRC8B LTF LY9 LZTFL1 MAD2L1BP MAP2K2 MATK MICOS13 MN1 MOB2 MOB3B MPHOSPH6 MPI MPND MPZ MRPL14 MRPL54 MRPS18A MRPS28 MUC2 MUC5AC MUC5B MUC6 MYDGF MYMX MZT2B NCSTN NDUFS2 NECTIN4 NFKBIE NHLH1 NIT1 NLRP6 NMRK2 NOS1AP NPM2 NPTN NR1I3 NUDT18 OLFML2B OXTR PCP4L1 PDLIM2 PEBP4 PEX19 PFDN2 PGGHG PHRF1 PHYHIP PIAS4 PIDD1 PITPNB PIWIL2 PKN2 PKP3 PLAA PLCG2 PLIN3 PLIN4 PLIN5 PML PNPLA2 POLH POLR2L POLR3D POTEF POTEI POTEJ PPCDC PPOX PPP3CC PSMD13 PTDSS2 PTPN18 PTPRM PTPRS RAB38 RAB6C RAD18 RASSF7 RAX2 RBMXL1 REC114 REEP4 RHOBTB2 RIC8A RNH1 RPL36 RPLP2 RPP25 RSPH9 RTP3 RUNX2 SACM1L SAFB SAFB2 SCAMP2 SCAMP5 SCGB1C1 SCT SDHC SDR42E1 SEMA6B SEMA7A SFTPC SH3GL1 SHD SIGIRR SIRT3 SIRT6 SLAMF1 SLAMF6 SLAMF7 SLC25A22 SLC29A1 SLC35B2 SLC39A14 SLC6A20 SMPD4 SORBS3 SPATS1 SSUH2 STAP2 STMN2 STOML1 STRA6 SUPT3H TALDO1 TBC1D21 TEK TGM4 TICAM1 TINCR TIPE1 TMEM135 TMEM151B TMEM158 TMEM200C TMEM42 TMEM63B TMEM80 TMIE TMIGD2 TNFRSF10B TNFRSF10C TNFRSF10D TOLLIP TOMM40L TPD52 TSPAN4 TSTD1 TTC28 TUBA3E UBL7 UBXN6 UFC1 UHRF1 ULK3 USF1 USP21 VANGL2 VEGFA VMA22 XCR1 XPO5 XPO7 YJU2 ZBTB10 ZBTB7A ZDHHC3 ZFR2 ZNRF4

Column: mmc6.xlsx-Sheet_1-Unnamed_31
Caption: See also Figures S2 and S3 and **Table S6**  Table S6. Complete list of QTLs associated with lead SNPs compiled from eQTL Catalogue, related to Figure 3
Genes (328): AARS2 ADAMTS4 ALS2CL ANKRD24 ANO9 AP2A2 APBA3 APOA2 ARHGAP28 ARHGAP30 ARID3B ARRDC5 ATCAY ATF6 B4GALNT4 B4GALT3 BET1L BIN3 BMP1 BRSK2 C8orf58 C9orf72 CAAP1 CAPN11 CAV3 CCAR2 CCDC33 CCDC74B CCR1 CCR2 CCR3 CCR5 CCR9 CCRL2 CD151 CD244 CD276 CD48 CD84 CDC5L CDCP1 CDH13 CDHR5 CEND1 CFAP126 CFC1 CFC1B CHAF1A CHID1 CIMAP1A CLEC3B CLK3 CMIP COPA COX5A CPLX3 CRACR2B CREB3L3 CRIPTO CSK CTSC CTSD CXCR6 CYP11A1 CYP1A1 CYP1A2 DAPK3 DCAF8 DEAF1 DEDD DMTN DOK2 DPP9 DRC5 DRD4 DUSP12 DUSP8 EBI3 EDC3 EEF2 EGR3 EPS8L2 EQTN EXOSC7 F11R FAM219B FCER1G FCGR2A FCGR2B FCGR3A FCGR3B FCRLA FCRLB FEM1A FGF17 FHIP2B FSD1 FYCO1 FZD4 GATD1 GBP1 GBP2 GBP3 GBP4 GBP5 GBP6 GBP7 GFRA2 GOLGA6A GTF2B GTPBP2 HCN4 HDGFL2 HEY1 HR HRAS HSD11B1L HSD17B2 HSP90AB1 HSPA6 IFITM1 IFITM10 IFITM2 IFITM3 IFITM5 IFNK IFT74 IL7 IMP4 INSYN1 IRF7 ISLR ISLR2 ITLN1 ITLN2 KDM4B KLHDC9 KRTAP5-1 KRTAP5-2 KRTAP5-3 KRTAP5-4 KRTAP5-5 KRTAP5-6 KYAT3 L3MBTL4 LAMA1 LARS2 LGI3 LIMD1 LMAN1L LMCD1 LMNTD2 LOXL1 LRG1 LRRC19 LRRC2 LRRC30 LRRC56 LRRC8B LTF LY9 LZTFL1 MAD2L1BP MAP2K2 MATK MICOS13 MN1 MOB2 MOB3B MPHOSPH6 MPI MPND MPZ MRPL14 MRPL54 MRPS18A MRPS28 MUC2 MUC5AC MUC5B MUC6 MYDGF MZT2B NCSTN NDUFS2 NECTIN4 NFKBIE NHLH1 NIT1 NLRP6 NMRK2 NOS1AP NPM2 NPTN NR1I3 OLFML2B OXTR PCP4L1 PDLIM2 PEBP4 PEX19 PFDN2 PGGHG PHRF1 PHYHIP PIAS4 PIDD1 PITPNB PIWIL2 PKN2 PKP3 PLAA PLCG2 PLIN3 PLIN4 PLIN5 PML PNPLA2 POLH POLR2L POLR3D POTEF POTEI POTEJ PPCDC PPOX PPP3CC PRSS50 PSMD13 PTDSS2 PTPN18 PTPRM PTPRS RAB38 RAB6C RAD18 RASSF7 RAX2 RBMXL1 REC114 REEP4 RHOBTB2 RIC8A RNH1 RPL36 RPLP2 RPP25 RSPH9 RTP3 RUNX2 SACM1L SAFB SAFB2 SCAMP2 SCAMP5 SCGB1C1 SCT SDHC SDR42E1 SEMA6B SEMA7A SFTPC SH3GL1 SHD SIGIRR SIRT3 SIRT6 SLAMF1 SLAMF6 SLAMF7 SLC25A22 SLC29A1 SLC35B2 SLC39A14 SLC6A20 SMPD4 SORBS3 SPATS1 SSUH2 STAP2 STMN2 STOML1 STRA6 SUPT3H TALDO1 TBC1D21 TEK TGM4 TICAM1 TINCR TIPE1 TMEM135 TMEM151B TMEM158 TMEM200C TMEM42 TMEM63B TMEM80 TMIE TMIGD2 TNFRSF10B TNFRSF10C TNFRSF10D TOLLIP TOMM40L TPD52 TSPAN4 TSTD1 TTC28 TUBA3E UBL7 UBXN6 UFC1 ULK3 USF1 USP21 VANGL2 VEGFA VMA22 XCR1 XPO5 XPO7 YJU2 ZBTB10 ZBTB7A ZDHHC3 ZFR2 ZNRF4

Column: mmc4.xlsx-eQTLs-Gene_Symbol
Caption: on QTL FDR < 0.05, 11 lead GWAS SNPs were identified as significant e/sQTLs (**Tables S4**)  Table S4. Complete list of eQTLs associated with lead SNPs compiled from GTEx database, related to Figure 2
Genes (22): CCR1 CD151 CD244 CEND1 CRACR2B CXCR6 DPP9 EPS8L2 GATD1 HR KYAT3 LMNTD2 PANO1 PIDD1 PNPLA2 POLR2L RBMXL1 RPLP2 SLC25A22 SLC6A20 TALDO1 USF1

Column: mmc5.xlsx-sQTLs-Gene_Symbol
Caption: < 0.05, 11 lead GWAS SNPs were identified as significant e/sQTLs (Tables S4 and **S5**)  Table S5. Complete list of sQTLs associated with lead SNPs compiled from GTEx database, related to Figure 2
Genes (7): CD151 CRACR2B FYCO1 GATD1 PIDD1 PNPLA2 RPLP2
